Gene lists read by software from the paper's tables and supplementary files (Rummagene). Names were converted to human gene symbols, whatever the organism studied; row order is not kept.

Genes (9): CYBA, CYBB, GPX3, NCF2, NCF4, SOD1, SOD2, TXN, TXNRD1
Column: bmjdrc-2019-000945.nxml--Unnamed_0
Caption: GPX3, which was lower in FDRT-derived MNC compared with non-FDRT-derived MNC (p<0.05) (online supplementary **table 2**)  Fold changes in oxidative gene expression in MNC at 2 and 6 hours in FDRT (n=9) and non-FDRT (n=9) subjects after a meal challengePro-oxidant genesNon-FDRTNCF-2NCF-4CYBBCYBAAntioxidant genesGPX3TXNRD1TXNSOD1SOD2

Genes (11): CYBA, CYBB, GPX3, IL10, IL6, NCF1, NCF2, NCF4, TNF, TXN, TXNRD1
Column: bmjdrc-2019-000945supp013.xls-List_of_genes-Gene_symbol

Genes (9): CYBB, NCF1, NCF2, NCF4, NFE2L2, SOD1, TNF, TXN, TXNRD1
Column: bmjdrc-2019-000945supp013.xls-List_of_genes-Gene_ID

Paper: PMC7039582
